Source: Rummagene, which extracts columns of genes from supplementary tables. Genes are given as human symbols even where the study used another organism, and not in the table's order.

Genes (74): ADA ARTN AXIN1 CCL11 CCL13 CCL19 CCL2 CCL20 CCL23 CCL25 CCL28 CCL3 CCL4 CCL7 CCL8 CD244 CD40 CD5 CD6 CD8A CDCP1 CSF1 CST5 CX3CL1 CXCL1 CXCL10 CXCL11 CXCL5 CXCL6 CXCL8 CXCL9 DNER FGF19 GDNF HGF IL10RA IL10RB IL13 IL17A IL17C IL18 IL20RA IL2RB IL33 IL4 IL5 IL6 IL7 IRF6 KITLG LIF LIFR LTA MMP10 NGF NLRC4 NRTN NTF3 OSM S100A12 SIRT2 SLAMF1 STAMBP SULT1A1 TGFA TNF TNFRSF11B TNFRSF9 TNFSF10 TNFSF11 TNFSF12 TNFSF14 TSLP VEGFA
Column: jci-134-166085-s234.xlsx-Fig6-Unnamed_0

Genes (15): NLRC4 NLRP1 NLRP10 NLRP11 NLRP12 NLRP13 NLRP14 NLRP2 NLRP3 NLRP4 NLRP5 NLRP6 NLRP7 NLRP8 NLRP9
Column: jci-134-166085-s234.xlsx-SupFig13-Unnamed_0

Paper: PMC11142746
